Paper: PMC3990553
Source: Rummagene, which extracts columns of genes from supplementary tables. Genes are given as human symbols even where the study used another organism, and not in the table's order.

Column: pone.0094029.s001.xls-All_Interactions-Human_Protein
Caption: human proteins. The total number of interactions is 549. The interactions are given in **File S1**  Excel file containing hepatitis C-human protein-protein interaction network.(XLS)  Click here for additional data file
Genes (449): ABITRAM, ACLY, ACP1, ACTN1, ACTN2, ACY3, AEBP1, AFDN, AGRN, AGT, AHNAK, AHSA1, AKT1, ALG13, ANKRD12, ANKRD28, APOA1, APOA2, APOB, APOE, ARAP1, ARFIP1, ARFIP2, ARHGAP32, ARHGEF28, ARHGEF6, ARNT, ASXL1, ATF6, ATF6B, AXIN1, AZGP1, B2M, BAX, BCAN, BCAR1, BCKDK, BCL2A1, BCL6, BEND5, BEND7, BIN1, C1QBP, C1orf94, C7, CADPS, CADPS2, CALCOCO2, CALR, CAMLG, CANX, CASP8, CBY1, CCDC66, CCDC86, CCHCR1, CCN2, CCNH, CD209, CD5L, CD68, CD81, CDC23, CDK2, CDK6, CDKN1A, CELSR2, CENPC, CEP120, CEP152, CEP192, CEP250, CEP57, CEP63, CEP68, CEP85, CFAP100, CFL1, CFP, CHPF, CHUK, CIDEB, CINP, CLEC4M, COL4A2, CORO1B, CRABP1, CREB3, CREBBP, CSK, CSNK2A1, CSNK2B, CTSB, DCAF6, DDX3X, DDX3Y, DDX5, DEAF1, DES, DICER1, DLAT, DNAJA3, DOCK7, DPF1, DPP7, EEF1A1, EFEMP1, EFEMP2, EGFL7, EIF1, EIF2AK2, EIF2AK3, EIF4A2, EIF4ENIF1, ELAC2, EP300, ERC1, FADD, FAM120B, FAM135A, FAS, FBF1, FBLN1, FBLN2, FBLN5, FBN1, FBN3, FBXL2, FBXL20, FES, FGG, FHL2, FIGNL1, FKBP7, FKBP8, FLAD1, FMNL1, FN1, FRMPD4, FRS3, FTH1, FUCA2, FUNDC2, FXYD6, FYN, GAA, GAB1, GAPDH, GBP2, GFAP, GIN1, GLRX3, GLYR1, GNB2, GOLGA2, GON4L, GPS2, GRB2, GRN, GSK3A, GSK3B, H2BC26, H4C16, HACD3, HAO1, HCK, HIVEP2, HLA-A, HLA-E, HNRNPA1, HNRNPK, HOMER3, HOXD8, HSP90AA1, HSPA5, HSPD1, IGLL1, IKBKE, INF2, INO80E, IPO4, IPO5, IRF3, ISLR, ITGAL, ITGB1, ITGB4, JAG2, JAK1, JAK2, JUN, KANSL2, KHDRBS1, KIAA1549, KIF17, KIF7, KPNA1, KRT18, KRT19, KRT8, L3MBTL3, LAMA5, LAMB2, LAMC3, LCK, LDB1, LIMS2, LMNB1, LPXN, LRRC7, LRRCC1, LRRTM1, LTBP4, LTBR, LTF, LYN, LZTS2, MAGED1, MAPK12, MAPK7, MAVS, MBP, MCL1, MEGF6, MEGF8, MGP, MLXIP, MMRN2, MOB1A, MORC4, MORF4L1, MPDU1, MS4A6A, MSANTD3, MT-CO2, MT-CO3, MT2A, MVP, MYD88, NAP1L1, NAP1L2, NCAN, NDC80, NDRG1, NDUFV3, NEFL, NEFM, NELL1, NELL2, NEXMIF, NFE2, NID1, NID2, NOTCH1, NPM1, NR4A1, NUCB1, NUCLEOLIN, NUP214, NUP62, OAS1, OBSCN, OS9, PABPN1, PAK4, PARP4, PARVG, PCNX4, PCYT2, PDE4DIP, PDLIM5, PDPK1, PFDN2, PFDN5, PFN1, PI4KA, PICK1, PIK3CB, PIK3R1, PITX1, PKM, PKN2, PKNOX1, PLEKHG4, PLSCR1, PML, PMVK, PNPLA8, POU3F2, PPARA, PPIB, PPP1R13L, PPP4R3B, PRKACA, PRM1, PRMT1, PRMT5, PRRC1, PSMA6, PSMB4, PSMB8, PSMB9, PSME3, PTBP2, PTMA, PTPA, PTPRN2, RAB14, RAB5A, RABEP1, RAF1, RAI14, RASAL2, RBM4, RBP4, RCN3, RINT1, RIPOR1, RNF31, ROGDI, RPL18A, RRBP1, RSF1, RSPH3, RTN3, RUSC2, RXRA, SBF1, SCARB1, SDC2, SDCCAG8, SECISBP2, SERPINC1, SERPINF2, SERPING1, SERTAD1, SESTD1, SETD2, SF3B2, SFRP4, SHARPIN, SHFL, SIAH1, SLC22A7, SLC31A2, SLF2, SLIT1, SLIT2, SLIT3, SMAD3, SMURF2, SMYD3, SNRPD1, SNX4, SORBS2, SORBS3, SP110, SPICE1, SPOCK3, SPON1, SRC, SRCAP, SRPX2, SRRT, SSB, SSR4, SSX2IP, ST3GAL1, STAB1, STAT1, STAT3, STRBP, SVEP1, SYNE1, SYNPO2, TACSTD2, TAF1, TAF11, TAF9, TASOR2, TATDN1, TBC1D20, TBC1D2B, TBK1, TBP, TBXAS1, TF, TGFB1I1, TGFBR1, THAP1, THBS1, TICAM1, TLR2, TMEM63B, TMF1, TMSB4X, TNF, TNFRSF1A, TNXB, TP53, TP53BP2, TP73, TRADD, TRAF2, TRAF3IP3, TRIM23, TRIM27, TRIO, TRIOBP, TRIP11, TSN, TSPOAP1, TTC4, TUBB4B, TUT1, TXNDC11, UBA3, UBASH3A, UBQLN1, UBQLN4, USHBP1, USP19, UXT, VAPA, VAPB, VCAN, VIM, VPS35, VPS52, VPS9D1, VTN, VWF, XAB2, XRN2, YWHAB, YWHAE, YWHAZ, YY1, YY1AP1, ZBTB1, ZCCHC7, ZG16, ZHX3, ZMYM2, ZNF281, ZNF410, ZNF646, ZNF83, ZZZ3

Column: pone.0094029.s004.xls-QB-Unnamed_1
Caption: and are reported in File S2. All the quasi-bicliques and quasi-cliques are reported in **File S4**  Excel file containing all quasi-cliques and quasi-bicliques.(XLS)  Click here for additional data file
Genes (28): EFEMP1, EIF2AK2, FBLN2, FBLN5, FTH1, HIVEP2, HNRNPK, JAK1, KPNA1, LTBP4, MAGED1, NAP1L1, NAP1L2, PSMB9, PSME3, RNF31, SMAD3, STAT1, STAT3, TBP, TLR2, TP53, TP53BP2, TRADD, TRAF2, TXNDC11, VIM, VWF

Column: pone.0094029.s004.xls-QB-Unnamed_4
Genes (10): CALR, CANX, CD209, CLEC4M, HOXD8, HSPA5, LTF, NR4A1, SETD2, UBQLN1

Column: pone.0094029.s004.xls-QC-Quasi-cliques_for_human_protein-protein_interaction_network
Genes (6): POMP, PSMA2, PSMB10, PSMB7, PSMB8, PSME3

Column: pone.0094029.s004.xls-QC-Unnamed_1
Genes (6): COP1, PSMB10, PSMB7, PSMB8, PSMB9, PSME3

Column: pone.0094029.s004.xls-QC-Unnamed_3
Genes (12): BIRC2, BIRC3, CASP8, FADD, GATA5, MAP3K5, RIPK1, TNFRSF1A, TNFRSF1B, TRADD, TRAF1, TRAF2

Column: pone.0094029.s004.xls-QC-Unnamed_4
Genes (13): BIRC3, CASP8, FADD, GATA5, MAP3K5, RIPK1, TNFRSF1A, TNFRSF1B, TRADD, TRAF1, TRAF2, UBC, VIM

Column: pone.0094029.s004.xls-QC-Unnamed_6
Genes (20): EDF1, GTF2A1, GTF2A2, GTF2B, GTF2E1, GTF2F1, HNRNPK, KAT8, SETD7, TAF1, TAF10, TAF11, TAF12, TAF13, TAF2, TAF3, TAF4, TAF5, TAF6, TAF7

Column: pone.0094029.s004.xls-QC-Unnamed_7
Genes (19): GTF2A1, GTF2A2, GTF2B, GTF2E1, GTF2F1, HNRNPK, SF3A2, TAF1, TAF10, TAF11, TAF12, TAF13, TAF2, TAF3, TAF4, TAF5, TAF6, TAF7, TBP

Column: pone.0094029.s004.xls-QC-Unnamed_9
Genes (6): HDAC1, HIPK2, MDM2, MDM4, SUMO1, TP53

Column: pone.0094029.s004.xls-QC-Unnamed_10
Genes (6): MDM2, MDM4, SUMO1, TP53, UBE2I, USP7

Column: pone.0094029.s004.xls-QC-Unnamed_12
Genes (6): EGFR, IL6ST, JAK1, PIAS3, SRC, STAT1

Column: pone.0094029.s004.xls-QC-Unnamed_13
Genes (6): JAK1, PIAS3, SRC, STAT1, STAT2, STAT3

Column: pone.0094029.s004.xls-QC-Unnamed_21
Genes (43): BCL2, CD3D, CREBBP, EP300, ESR1, ESR2, ESRRA, ESRRB, ESRRG, FOSB, GNG2, HNF4A, HNF4G, MAPK7, MEF2D, NFATC2, NR0B2, NR1D1, NR1D2, NR1H2, NR2C1, NR2C2, NR2C2AP, NR2E1, NR2F1, NR2F6, NR4A1, NR4A2, NR5A1, NRBP1, PPARA, PPARD, PPARG, RARA, RARB, RARG, RORA, RORB, RORC, RXRA, RXRG, THRA, THRB

Column: pone.0094029.s004.xls-QC-Unnamed_22
Genes (41): CREBBP, EP300, ESR1, ESR2, ESRRA, ESRRB, ESRRG, GNG2, HNF4A, HNF4G, MEF2D, NFATC2, NR0B2, NR1D1, NR1D2, NR1H2, NR2C1, NR2C2, NR2C2AP, NR2E1, NR2F1, NR2F6, NR4A1, NR4A2, NR5A1, NRBP1, POMC, PPARA, PPARD, PPARG, RARA, RARB, RARG, RORA, RORB, RORC, RXRA, RXRG, THRA, THRB, VDR

Column: pone.0094029.s002.xls-hm_int1-Human_protein_interactome_induced_by_quasi-biclique_QB1
Caption: human protein each. Both the human interactomes induced by quasi-bicliques and are reported in **File S2**  Excel file containing human protein interactomes induced by quasi-bicliques and of hepatitis C-human protein interaction network.(XLS)  Click here for additional data file
Genes (100): ATF3, ATM, ATR, BIRC2, BIRC3, BLM, BRCA1, CASP8, CDKN1A, CDKN2A, CHEK1, CHEK2, CHUK, COP1, COPS5, CREBBP, E4F1, EGFR, EP300, FADD, FTL, GATA5, GP1BA, GSK3B, GTF2A1, GTF2A2, GTF2B, GTF2E1, GTF2F1, HDAC1, HIF1A, HNRNPK, IFNGR1, IL6ST, ILF3, ING4, IRF9, IRS1, JAK1, KAT2B, KAT5, KAT8, KPNA1, MAP3K5, MAPK8, MDM2, MDM4, MTOR, MYD88, NAP1L2, PARP1, PIAS3, PLK3, PML, POMP, PRKDC, PRKRA, PSMB10, PSMB7, PSMB8, PSMB9, PSME3, PTPN11, PTPN6, RCHY1, RIPK1, SETD7, SMAD3, SMAD4, SP1, SRC, STAT1, STAT2, STAT3, SUMO1, TAF1, TAF10, TAF11, TAF12, TAF13, TAF2, TAF3, TAF4, TAF5, TAF6, TAF7, TBP, TNFRSF1B, TP53, TP53BP1, TP53BP2, TP53INP1, TP63, TRADD, TRAF1, TRAF2, UBC, UBE2I, USP7, ZFYVE9

Column: pone.0094029.s002.xls-hm_int1-Unnamed_1
Genes (90): ATM, ATR, BARD1, BIRC2, BIRC3, BRCA1, CASP8, CDKN1A, CDKN2A, CHEK1, CHEK2, CREBBP, EDF1, EGFR, EIF2AK2, EP300, FADD, FTH1, GATA5, GTF2A1, GTF2B, GTF2E1, GTF2F1, HDAC1, HIF1A, HIPK2, HNRNPK, IFNGR1, IL10RA, IL2RB, IL6ST, IRF1, IRS1, JAK1, KAT2B, KAT5, MAP3K5, MDM4, NAP1L1, NEDD8, PIN1, PLK3, PML, POMP, PRKDC, PSMA2, PSMB10, PSMB7, PSMB9, PSME3, PTPN11, RCHY1, RIPK1, RPA1, RRM2B, SETD7, SF3A2, SMAD3, SMAD4, SP1, SRC, STAT1, STAT2, STAT3, SUMO1, TAF1, TAF10, TAF11, TAF12, TAF13, TAF2, TAF3, TAF4, TAF5, TAF6, TAF7, TBP, TLR2, TNFRSF1A, TP53, TP63, TRADD, TRAF1, TRAF2, UBC, UBE2I, USP7, VIM, VWF, ZFYVE9

Column: pone.0094029.s002.xls-hm_int2-Human_protein_interactome_induced_by_quasi-biclique_QB2
Genes (69): AKT1, APP, ATF6, BCL2, BRAF, C1QA, C1QC, CALR, CANX, CD3D, CREBBP, EP300, ERN1, ESR1, ESR2, ESRRB, ESRRG, FOSB, GANAB, GNG2, HNF4A, HNF4G, HSPA5, ITGB1, LPA, MAPK7, MEF2D, NFATC2, NR0B2, NR1D1, NR1D2, NR1H2, NR2C1, NR2C2, NR2C2AP, NR2E1, NR2F1, NR2F6, NR4A1, NR4A2, NR5A1, NRBP1, PDIA3, PLOD2, PLOD3, POMC, PPARA, PPARD, PPARG, PRKCSH, PRNP, PSEN2, PSMD4, RARA, RARB, RARG, RORA, RORB, RORC, RXRA, RXRG, SETD2, THRA, THRB, TMED2, UBA52, UBC, UBQLN1, VDR

Column: pone.0094029.s002.xls-hm_int2-Unnamed_1
Genes (66): AKT1, APOB, APP, BCL2, BRAF, C1QB, C1QC, CALR, CANX, CD3D, CFTR, CREBBP, EIF2AK3, EP300, ESR1, ESR2, ESRRA, ESRRB, ESRRG, FOSB, GNG2, HNF4A, HNF4G, HSPA5, MEF2D, NBL1, NR0B2, NR1D1, NR1D2, NR1H2, NR2C1, NR2C2, NR2C2AP, NR2E1, NR2F1, NR2F6, NR3C1, NR4A1, NR4A2, NR5A1, NRBP1, PDIA3, PLOD1, PLOD2, PLOD3, POMC, PPARA, PPARD, PPARG, PRKCSH, PSEN2, PSMD4, RARA, RARB, RARG, RORA, RORB, RORC, RXRG, SSR1, TG, THRA, THRB, UBC, UBQLN1, VDR
